Paper: PMC12836082
Gene lists read by software from the paper's tables and supplementary files (Rummagene). Names were converted to human gene symbols, whatever the organism studied; row order is not kept.

Column: wjd-17-1-110502.nxml-Table_2-Biomarker
Genes (8): FABP1, LCN2, CCL2, GC, CHI3L1, EGF, HAVCR1, RBP4
